Paper: PMC10707860
Gene lists read by software from the paper's tables and supplementary files (Rummagene). Names were converted to human gene symbols, whatever the organism studied; row order is not kept.

Column: molecules-28-07829.nxml--Name
Caption: 20 nodes and 37 edges. The Matthews correlation coefficient (MCC) score is shown in **Table 1**  Top 20 in network STRING interactions (ranked by MCC method)IL1BPTPN2PTPN1TERTIKBKBMCL1PTGS2APPKDRGSK3B
Genes (10): AR, EGFR, EP300, HSP90AA1, JUN, MET, MTOR, PIK3CA, PRKCA, STAT3

Column: molecules-28-07829.nxml--Name_1
Genes (10): APP, GSK3B, IKBKB, IL1B, KDR, MCL1, PTGS2, PTPN1, PTPN2, TERT
